Paper: PMC6436083
Gene lists read by software from the paper's tables and supplementary files (Rummagene). Names were converted to human gene symbols, whatever the organism studied; row order is not kept.

Column: Table_2.xlsx-Introduction-Unnamed_1
Caption: white hair skin tissues, we identified 71 DEGs (P < 0.05, Figure 3A and **Supplementary Table S2**)  Differentially expressed genes between reddish brown and white skin of DLY piglets  Click here for additional data file
Genes (61): ABHD2, AGTRAP, AK5, ALDH3A1, BPI, C1QA, C1QB, C1QC, C4BPA, CCL24, CCR5, CD163, CD68, CNNM1, CYB561A3, DCT, DUOX2, ENPP1, FOLR1, FREM3, FTL, GPNMB, HOXA11, HOXC10, HOXC4, HOXC5, IL10RA, IRF4, KCNJ10, KIF5C, KRT36, LRP2, MC1R, MLANA, MRC1, MTHFR, OCA2, OLFM1, PI16, PLCXD3, PMEL, PTGDR2, RIMS3, RUNX3, RXFP1, SCN4B, SCRN1, SEC14L5, SLC12A6, SLC24A5, SLC45A2, SMPD3, SPINK6, STAC2, SYNPR, TRPM1, TSPAN10, TYR, TYRP1, UCHL1, VSIG4
